Paper: PMC3268117
Source: Rummagene, which extracts columns of genes from supplementary tables. Genes are given as human symbols even where the study used another organism, and not in the table's order.

Column: 1471-2407-11-529.nxml--Gene
Caption: has its own special characteristics, one of which is that the strongly co-expressed genes COL**1**  Top genes overexpressed in the fibroblastic signature (see text for designation with boldface and underline)LOXL2COL6A3MXRA5MFAP5NUAK1RAB31TIMP3CRISPLD2ITGBL1CDH11TMEM158SPOCK1SFRP4SERPINF1DCNC7orf10COPZ2NOX4EDNRAACTA2PDGFRBRCN3SNAI2C1QTNF3COMPLGALS1THY1PCOLCECOL6A2GLT8D2NID2PRRX1
Genes (31): COL3A1 TNFAIP6 COL11A1 OLFML2B MMP2 FBN1 LRRC15 SPARC ASPN COL10A1 MMP11 SULF1 EPYC INHBA COL1A2 THBS2 AEBP1 CTSK POSTN COL5A2 ADAM12 FAP FN1 COL1A1 GREM1 LOX LUM VCAN PLAU COL5A1 BGN

Column: 1471-2407-11-529.nxml--Gene_1
Genes (32): LOXL2 ACTA2 RAB31 NID2 CRISPLD2 COPZ2 SFRP4 COMP PRRX1 TIMP3 COL6A2 CDH11 THY1 PDGFRB PCOLCE MXRA5 MFAP5 NOX4 SERPINF1 NUAK1 C1QTNF3 RCN3 SPOCK1 SNAI2 EDNRA DCN TMEM158 SUGCT GLT8D2 ITGBL1 LGALS1 COL6A3
